Source: Rummagene, which extracts columns of genes from supplementary tables. Genes are given as human symbols even where the study used another organism, and not in the table's order.

Genes (9): EGFR, ALK, AKT1, PIK3CA, ERBB2, KRAS, BRCA1, BRAF, BRCA2
Column: v1.xml-Table_1-Gene

Paper: PMC12614329
